Paper: PMC12672195
Source: Rummagene, which extracts columns of genes from supplementary tables. Genes are given as human symbols even where the study used another organism, and not in the table's order.

Column: JIMD-49-0-s001.pdf-3-Primary_antibody
Genes (7): ABCD3 AFP AGXT HNF4A POU5F1 SOX2 TOMM20
